Source: Rummagene, which extracts columns of genes from supplementary tables. Genes are given as human symbols even where the study used another organism, and not in the table's order.

Genes (341): CXADR TOP1 BHLHE41 IL21R HMGA2 ZNF384 ITGAV REST CDH1 PLAUR CDYL PLXNC1 FANCD2 EEF1E1 RBM5 ETV7 TGFBR1 PSIP1 TRIM33 SMARCA4 AKT1 ZMAT3 TAGLN PALB2 SKIL LSM1 IGF2R SPARCL1 RAP2C PTTG1 TNFRSF10B CLDN1 GLIPR1 RB1 NRAS XRCC5 BCL2 BECN1 RBL2 EPB41L3 BIRC3 RAP1A NME1 FANCA TPM3 BMP2 SHPRH ACVR1B RAB21 ZNF23 ITGB6 LRIG1 LATS2 BDNF NSD2 RAB28 CBL ERBB4 CYLD NUMB CNR1 RAP1B RASSF6 PATZ1 JAK2 PAFAH1B2 GNA12 PPP2R2A PLAU NTRK2 PTCH1 SOCS1 CIITA PML ECT2 KDM5B KAT6A ANP32A BCL2A1 DDIT4 BCLAF1 ST13 XPC ADAM23 BCL11A COL4A1 NOTCH1 SRGN JAK1 GADD45A E2F1 PAX5 MAP2K4 DKK1 ATF2 SOX2 AKT3 RAB40B GOLPH3 RBBP8 PDGFRA NUDCD1 BRCA1 KDSR RAB18 SRPX RHOB PTGER4 NFATC2 SPARC TGFBI CDKN1C CASP8 POSTN PCDH8 REV3L FKBP1A RSRC2 APAF1 SPINT2 CLTC PLK2 EI24 UBR5 RELB SMARCE1 HOXA13 BTG3 RASSF8 ATR MAP3K8 DDX10 PMS1 CCNDBP1 YES1 SOCS2 MYB MSH6 LASP1 DFFA XIAP CDK4 EZH2 SS18L1 COL1A1 ERCC3 NGFR ADAM22 CDK2AP1 RNF139 RAB39B VLDLR PRDM2 TLE1 WRN BMF MYBL1 KDM2B MSH2 IRF1 TNFRSF11B TNFAIP8 BRIP1 EGLN1 ZDHHC2 RAB30 STAT1 DNAJB4 SIRT1 BLM DKK3 FGFR1 NIN SDC2 SET NTRK3 KLF11 RRAS2 MAD2L1 FCRL4 HSP90AB1 FLI1 FGFR1OP2 AKT2 XAF1 TP53 TP53BP2 SMARCA2 RAB9A RET HIPK2 CTNNB1 STAT3 BACH2 PIK3CA PICALM RAP2A MYCN NPM1 RAB24 KIT PMEPA1 HMGB1 PMAIP1 PLPP5 TFAP2A ETS1 CAV1 LPL GGNBP2 BCL2L11 BTG2 TPD52 ELF4 EIF4A2 ARID4A INTS6 ABL2 ROBO1 GJA1 PHB1 RAP2B FYN KIF1B NSD3 PAWR RAB1A FUS CCAR1 RAB5A HOXA9 GTPBP4 SPP1 IFT22 TFRC RNF20 RINT1 SDHD MAF DUSP16 LAMC2 NOL7 ITK MLLT3 AHCY MCPH1 RBMX RB1CC1 HLTF ERRFI1 NBN TNFRSF11A SULF1 BARD1 GNA13 LIFR RNASET2 SRSF3 RBM15 DMTF1 LIG4 MNX1 PNN ING1 USP6 EGR2 CCND2 ERG MTUS1 PDE4DIP RHEB FANCL TIMP2 RAB43 RAD51 GATA6 RPL22 BUB1B RABL3 MAPKAPK5 MED23 EMP3 CCNC CDKN1B TNFAIP3 BCL6 LCP1 HELZ THRB NIT2 RAB23 KRAS PTPRK RAN TSPAN13 CREM WEE1 RAB6A TCF3 RBL1 HBP1 INHBA TPM1 COX6C JUN FANCF MERTK REL NOLC1 TET2 CADM1 MALT1 RAB22A RASSF4 MBD4 TRIM24 NCOR2 CRKL ARID4B LITAF BMI1 DEK RANBP2 RRAS THBS2 NCOA3 ASAP1 TPR BMPR1A FHL1 LIN9 PTPN13 MAD1L1 PROX1 RUNX3 FANCM SYNPO2 MLLT6 ENO1 RAB29 CCN1
Column: pone.0041055.s002.xls-Table_S1-Unnamed_1
Caption: have been identified but not discussed in the earlier studies. They are noted in **Tables S1**  A priori defined, putative tumour-related genes upregulated in at least 25% of samples. X = copy number data not applicable on the X chromosome. *NA = not available. U = upregulated in other cancers. D = downregulated in other cancers.(XLS)  Click here for additional data file

Genes (32): NCOR2 CLU LLGL1 IGFBPL1 CDK18 CDHR2 UNC5B GTPBP4 LRIG1 NDRG1 MCPH1 CMTM5 CABLES1 CD9 DAPK1 TGM2 LZTS1 PMEPA1 SOCS1 RHOBTB2 TACC2 PRKCD RHOB RPS14 MRE11 RUNX3 EGR2 WWOX TLE1 TP53AIP1 BAK1 POLH
Column: pone.0041055.s005.xls-Table_S4-Unnamed_4
Caption: enriched to 6.2% (62/993). Importantly, 42 deletion peaks contained a total of 62 TSGs (**Table S4**)  Deletion peaks identified by GISTIC analysis. (XLS)  Click here for additional data file

Genes (14): NDUFA13 LLGL1 NDRG1 TP53AIP1 FBXO31 CD9 WWOX DAPK1 PRR5 CDHR2 CLU UNC5B EXT2 TACC2
Column: pone.0041055.s005.xls-Table_S4-Unnamed_5
Caption: enriched to 6.2% (62/993). Importantly, 42 deletion peaks contained a total of 62 TSGs (**Table S4**)  Deletion peaks identified by GISTIC analysis. (XLS)  Click here for additional data file

Genes (12): CDH1 TLE1 NCOR2 PMEPA1 GTPBP4 LRIG1 SOCS1 RUNX3 MCPH1 RHOB EGR2 MAD1L1
Column: pone.0041055.s005.xls-Table_S4-Unnamed_7
Caption: enriched to 6.2% (62/993). Importantly, 42 deletion peaks contained a total of 62 TSGs (**Table S4**)  Deletion peaks identified by GISTIC analysis. (XLS)  Click here for additional data file

Genes (139): NHERF1 VWA5A TLE4 SOX7 CBFA2T3 RAB31 PERP TJP2 SH3GLB1 CEACAM1 WASL KLF4 JUP MIIP PDLIM4 TACC2 RPS6KA2 NOP53 PRR5 RAB2A EPAS1 ZNF185 IER3 PYCARD MSRA CSK REEP5 EGR1 SDHC GPX3 SERPINB2 MZF1 PTPN6 CLU KLF6 ZC3H10 MLLT11 RALA USP4 RAB25 S100A2 RPS14 SAR1A RAB7A DUOX1 RAB10 TP73 IGFBP5 MUC1 ETS2 EXT2 DDX3X GOLGA5 FH LMO2 BCR JUND YWHAE PDCD4 PRDX2 ING2 PLAAT1 EHF EEF1A1 PTPRO TMPRSS6 DUOX2 BNIP3L SERPINB5 LCN2 VTA1 BRD7 HPGD NPAS2 MSH3 DDX6 DNAJA3 CDKN2C RABL2A ANXA1 TRIM8 LATS1 PFDN5 KLF5 KLK11 ADAMTS9 DUSP6 CCDC6 SFN CEBPD CLCA2 CD9 LIMD1 PER2 ARHGEF12 VSNL1 NDRG1 MFN2 PSEN1 WWOX RAB38 PHLDA1 HINT1 NSD1 TMSB10 UNC5B ITGA2 PRDX1 RALB IFI16 TSC1 DLG1 FIP1L1 CXCL14 BCL3 DDB2 FOXO1 GJB2 IGFBP3 MSMB CHFR SPTBN1 RAB5B IGFBP7 THRA LLGL2 GDI2 GAS7 FBXO31 RASSF5 TIMP3 RARB SERPINB13 TRIM35 SEMA3F LYN PPP1R13B RAB4A TOB1
Column: pone.0041055.s003.xls-Table_S2-Unnamed_1
Caption: but not discussed in the earlier studies. They are noted in Tables S1 and **S2**  A priori defined, putative tumour-related genes downregulated in at least 25% of samples. X = copy number data not applicable on the X chromosome. *NA = not available. U = upregulated in other cancers. D = downregulated in other cancers.(XLS)  Click here for additional data file

Genes (6): ZNF384 RAB10 CDK6 PSIP1 RAB21 ERBB4
Column: pone.0041055.s006.xls-Table_S5-Unnamed_5
Caption: significantly (p = 0.73) enriched. 6 peaks of copy number gain contained 6 TPGs (**Table S5**)  Gain peaks identified by GISTIC analysis. (XLS)  Click here for additional data file

Paper: PMC3398876
